Paper: PMC7067863 (part 5 of 5)
Source: Rummagene, which extracts columns of genes from supplementary tables. Genes are given as human symbols even where the study used another organism, and not in the table's order.

Column: 41467_2020_15126_MOESM7_ESM.xlsx-GF_vs_Lp-Unnamed_92
Caption: enriched, as well as posttranslational modifications important for epithelial integrity. (Fig. 3a–c, Supplementary Data **4**)  Supplementary Data 4
Genes (11): PRKAA1, PRKG2, SCD, CHD8, RAC1, PLEKHG2, CHD9, VPS13D, CLDN2, PKD1, LCK

Column: 41467_2020_15126_MOESM7_ESM.xlsx-GF_vs_Lp-Unnamed_93
Caption: enriched, as well as posttranslational modifications important for epithelial integrity. (Fig. 3a–c, Supplementary Data **4**)  Supplementary Data 4
Genes (10): PRKD3, CHST15, RCOR1, LIPE, SCG2, CLOCK, PRRC2C, CHD9, PLCE1, LMBRD2

Column: 41467_2020_15126_MOESM7_ESM.xlsx-GF_vs_Lp-Unnamed_94
Caption: enriched, as well as posttranslational modifications important for epithelial integrity. (Fig. 3a–c, Supplementary Data **4**)  Supplementary Data 4
Genes (10): CIC, CNKSR3, RAC1, RNASEL, LRP6, SEC16A, CHST15, LRIG3, PPARG, RAB11FIP4

Column: 41467_2020_15126_MOESM7_ESM.xlsx-GF_vs_Lp-Unnamed_95
Caption: enriched, as well as posttranslational modifications important for epithelial integrity. (Fig. 3a–c, Supplementary Data **4**)  Supplementary Data 4
Genes (11): CNNM4, LRP6, MAN2A1, CIC, RAC1, CIZ1, RCOR1, PRKAA1, PRKG2, SEL1L, RNF216

Column: 41467_2020_15126_MOESM7_ESM.xlsx-GF_vs_Lp-Unnamed_96
Caption: enriched, as well as posttranslational modifications important for epithelial integrity. (Fig. 3a–c, Supplementary Data **4**)  Supplementary Data 4
Genes (12): RAB31, PTS, PRKD3, SLC10A2, RBP1, CLASP1, MANF, RNASEL, MAN2A1, CIZ1, RREB1, CERT1

Column: 41467_2020_15126_MOESM7_ESM.xlsx-GF_vs_Lp-Unnamed_97
Caption: enriched, as well as posttranslational modifications important for epithelial integrity. (Fig. 3a–c, Supplementary Data **4**)  Supplementary Data 4
Genes (10): RPTOR, SLC12A6, CLDN2, MED12L, SAMD4A, COL5A2, RAC1, PRKG2, CLASP1, MET

Column: 41467_2020_15126_MOESM7_ESM.xlsx-GF_vs_Lp-Unnamed_98
Caption: enriched, as well as posttranslational modifications important for epithelial integrity. (Fig. 3a–c, Supplementary Data **4**)  Supplementary Data 4
Genes (11): RANBP10, RBP1, MET, PRRC2C, CLDN2, S100A6, SETD2, MID2, COL6A3, CLOCK, SLC16A1

Column: 41467_2020_15126_MOESM7_ESM.xlsx-GF_vs_Lp-Unnamed_99
Caption: enriched, as well as posttranslational modifications important for epithelial integrity. (Fig. 3a–c, Supplementary Data **4**)  Supplementary Data 4
Genes (12): MGA, SETX, RAC1, SLC19A2, REV3L, SCG2, COLEC12, SAMD9L, MKI67, CMTM4, RPTOR, CLOCK

Column: 41467_2020_15126_MOESM7_ESM.xlsx-GF_vs_Lp-Unnamed_100
Caption: enriched, as well as posttranslational modifications important for epithelial integrity. (Fig. 3a–c, Supplementary Data **4**)  Supplementary Data 4
Genes (12): RCOR1, SERPINA3, RPTOR, MSN, SBF1, SMCR8, CMTM4, SLC25A37, MID2, COX4I1, SCD, CNKSR3

Column: 41467_2020_15126_MOESM7_ESM.xlsx-GF_vs_Lp-Unnamed_101
Caption: enriched, as well as posttranslational modifications important for epithelial integrity. (Fig. 3a–c, Supplementary Data **4**)  Supplementary Data 4
Genes (12): SMG1, CREBRF, SLC12A6, SLC26A3, RNASEL, MTHFR, CNNM4, MKI67, SBF1, SEC16A, SCD, CNKSR3

Column: 41467_2020_15126_MOESM7_ESM.xlsx-GF_vs_Lp-Unnamed_102
Caption: enriched, as well as posttranslational modifications important for epithelial integrity. (Fig. 3a–c, Supplementary Data **4**)  Supplementary Data 4
Genes (12): SOCS2, MTHFR, SCD, SLC16A1, MUC2, SLC27A2, SERPINA3, CNNM4, RPTOR, CRYBG1, SEL1L, CERT1

Column: 41467_2020_15126_MOESM7_ESM.xlsx-GF_vs_Lp-Unnamed_103
Caption: enriched, as well as posttranslational modifications important for epithelial integrity. (Fig. 3a–c, Supplementary Data **4**)  Supplementary Data 4
Genes (10): MYC, SIPA1L3, SPEN, S100A6, CSNK1G1, CERT1, COL5A2, SETD2, SLC2A1, SH3D19

Column: 41467_2020_15126_MOESM7_ESM.xlsx-GF_vs_Lp-Unnamed_104
Caption: enriched, as well as posttranslational modifications important for epithelial integrity. (Fig. 3a–c, Supplementary Data **4**)  Supplementary Data 4
Genes (12): CSPG4, MYH11, SAMD9L, SRCAP, SLC12A6, COL6A3, SLC4A4, SETD5, MYC, SMG1, COL5A2, SIPA1L1

Column: 41467_2020_15126_MOESM7_ESM.xlsx-GF_vs_Lp-Unnamed_105
Caption: enriched, as well as posttranslational modifications important for epithelial integrity. (Fig. 3a–c, Supplementary Data **4**)  Supplementary Data 4
Genes (12): CTPS2, SLC16A1, SOCS2, MYH14, SLC4A7, SIPA1L3, MYH11, SUPT6H, COLEC12, SBF1, COL6A3, SLC12A6

Column: 41467_2020_15126_MOESM7_ESM.xlsx-GF_vs_Lp-Unnamed_106
Caption: enriched, as well as posttranslational modifications important for epithelial integrity. (Fig. 3a–c, Supplementary Data **4**)  Supplementary Data 4
Genes (12): MYLK, CYP2C18, TCF20, SLC12A6, SLC2A1, SCD, SLC26A3, COX4I1, SPAG9, COLEC12, MYO18A, SLC6A14

Column: 41467_2020_15126_MOESM7_ESM.xlsx-GF_vs_Lp-Unnamed_107
Caption: enriched, as well as posttranslational modifications important for epithelial integrity. (Fig. 3a–c, Supplementary Data **4**)  Supplementary Data 4
Genes (12): COX4I1, TCF23, SLC4A4, SEL1L, MYO18A, SON, CREBRF, SLC2A1, SLMAP, SPATA13, CYP4F12, NARF

Column: 41467_2020_15126_MOESM7_ESM.xlsx-GF_vs_Lp-Unnamed_108
Caption: enriched, as well as posttranslational modifications important for epithelial integrity. (Fig. 3a–c, Supplementary Data **4**)  Supplementary Data 4
Genes (11): SIPA1L3, SMG1, DAGLB, SMG6, SPATA13, CREBRF, SOCS2, CRYBG1, TEAD1, NAIP, NCOA2

Column: 41467_2020_15126_MOESM7_ESM.xlsx-GF_vs_Lp-Unnamed_109
Caption: enriched, as well as posttranslational modifications important for epithelial integrity. (Fig. 3a–c, Supplementary Data **4**)  Supplementary Data 4
Genes (10): TET3, SON, DCHS1, SPECC1L, SYNE2, SMG6, CSNK1G1, CRYBG1, SLC12A6, NCOR1

Column: 41467_2020_15126_MOESM7_ESM.xlsx-GF_vs_Lp-Unnamed_110
Caption: enriched, as well as posttranslational modifications important for epithelial integrity. (Fig. 3a–c, Supplementary Data **4**)  Supplementary Data 4
Genes (11): CSNK1G1, NKTR, TLN1, SMG7, SLC16A1, SPTAN1, TNRC6A, SPECC1L, CSPG4, NCOA2, DCLRE1A

Column: 41467_2020_15126_MOESM7_ESM.xlsx-GF_vs_Lp-Unnamed_111
Caption: enriched, as well as posttranslational modifications important for epithelial integrity. (Fig. 3a–c, Supplementary Data **4**)  Supplementary Data 4
Genes (11): NPAT, TBC1D16, SPEN, DDX3X, SPTBN1, NCOA4, TNS1, CSPG4, CTPS2, SLC26A3, TSC22D1

Column: 41467_2020_15126_MOESM7_ESM.xlsx-GF_vs_Lp-Unnamed_112
Caption: enriched, as well as posttranslational modifications important for epithelial integrity. (Fig. 3a–c, Supplementary Data **4**)  Supplementary Data 4
Genes (9): SPTSSB, CWH43, TEAD1, CTPS2, NR3C1, SPTBN1, TNS3, DMBT1, SLC2A1

Column: 41467_2020_15126_MOESM7_ESM.xlsx-GF_vs_Lp-Unnamed_113
Caption: enriched, as well as posttranslational modifications important for epithelial integrity. (Fig. 3a–c, Supplementary Data **4**)  Supplementary Data 4
Genes (12): SOCS2, TNRC6A, SYTL2, DMXL1, TPI1, SYNE2, NRP2, CYP2C18, CWH43, TEAD1, NDST1, ZBED6

Column: 41467_2020_15126_MOESM7_ESM.xlsx-GF_vs_Lp-Unnamed_114
Caption: enriched, as well as posttranslational modifications important for epithelial integrity. (Fig. 3a–c, Supplementary Data **4**)  Supplementary Data 4
Genes (12): TPPP, ZBTB20, NFAT5, DNMBP, THRSP, TNXB, CYP2C18, SON, NSD1, TLN1, CYP4F12, SYNPO2

Column: 41467_2020_15126_MOESM7_ESM.xlsx-GF_vs_Lp-Unnamed_115
Caption: enriched, as well as posttranslational modifications important for epithelial integrity. (Fig. 3a–c, Supplementary Data **4**)  Supplementary Data 4
Genes (12): SYTL2, DPP10, TTBK2, TLK1, CYP4F12, NLRP1, TRIP12, OAS1, ZBTB33, SPTAN1, TRIM39, DAGLB

Column: 41467_2020_15126_MOESM7_ESM.xlsx-GF_vs_Lp-Unnamed_116
Caption: enriched, as well as posttranslational modifications important for epithelial integrity. (Fig. 3a–c, Supplementary Data **4**)  Supplementary Data 4
Genes (12): DPP8, TRIP12, UNC13B, TBC1D16, USP8, PARP14, ZFHX3, TRPM6, DCHS1, NR3C1, DAGLB, TLN1

Column: 41467_2020_15126_MOESM7_ESM.xlsx-GF_vs_Lp-Unnamed_117
Caption: enriched, as well as posttranslational modifications important for epithelial integrity. (Fig. 3a–c, Supplementary Data **4**)  Supplementary Data 4
Genes (11): VCAN, PBX1, NR5A2, TRPM6, DCHS1, ZMYND11, TNS1, UNC13B, DPP9, DCLRE1A, TEAD1

Column: 41467_2020_15126_MOESM7_ESM.xlsx-GF_vs_Lp-Unnamed_118
Caption: enriched, as well as posttranslational modifications important for epithelial integrity. (Fig. 3a–c, Supplementary Data **4**)  Supplementary Data 4
Genes (11): VIL1, PCDH7, ZNF292, NRP2, DCLRE1A, PTGR3, DSTYK, TNS3, USP8, TNRC6A, DDX3X

Column: 41467_2020_15126_MOESM7_ESM.xlsx-GF_vs_Lp-Unnamed_119
Caption: enriched, as well as posttranslational modifications important for epithelial integrity. (Fig. 3a–c, Supplementary Data **4**)  Supplementary Data 4
Genes (11): DHRS3, ZBTB20, ZNF322, DDX3X, PDE4DIP, VCAN, WNK1, TNXB, NSD1, WDR44, DUSP16

Column: 41467_2020_15126_MOESM7_ESM.xlsx-GF_vs_Lp-Unnamed_120
Caption: enriched, as well as posttranslational modifications important for epithelial integrity. (Fig. 3a–c, Supplementary Data **4**)  Supplementary Data 4
Genes (11): TOGARAM1, ZNF462, WNK1, ZC3H11A, OAS1, DHRS3, ZMYND11, EDEM3, DMBT1, TRIM39, PDE5A

Column: 41467_2020_15126_MOESM7_ESM.xlsx-GF_vs_Lp-Unnamed_121
Caption: enriched, as well as posttranslational modifications important for epithelial integrity. (Fig. 3a–c, Supplementary Data **4**)  Supplementary Data 4
Genes (9): EFNB2, ZBED6, TOR1AIP2, OXR1, TRIP12, PHF3, ZNF516, DMBT1, DMXL1

Column: 41467_2020_15126_MOESM7_ESM.xlsx-GF_vs_Lp-Unnamed_122
Caption: enriched, as well as posttranslational modifications important for epithelial integrity. (Fig. 3a–c, Supplementary Data **4**)  Supplementary Data 4
Genes (9): TPPP, EIF3C, PLCE1, DMXL1, ZBTB20, DNMBP, TRPM6, ZNF609, PARP14

Column: 41467_2020_15126_MOESM7_ESM.xlsx-GF_vs_Lp-Unnamed_123
Caption: enriched, as well as posttranslational modifications important for epithelial integrity. (Fig. 3a–c, Supplementary Data **4**)  Supplementary Data 4
Genes (8): EIF4G3, TTBK2, DPP10, DNMBP, PBX1, PLEKHG2, ZFHX3, USP8

Column: 41467_2020_15126_MOESM7_ESM.xlsx-GF_vs_Lp-Unnamed_124
Caption: enriched, as well as posttranslational modifications important for epithelial integrity. (Fig. 3a–c, Supplementary Data **4**)  Supplementary Data 4
Genes (7): PDE5A, DPP8, DPP10, ELK3, PLIN4, UNC13B, VCAN

Column: 41467_2020_15126_MOESM7_ESM.xlsx-GF_vs_Lp-Unnamed_125
Caption: enriched, as well as posttranslational modifications important for epithelial integrity. (Fig. 3a–c, Supplementary Data **4**)  Supplementary Data 4
Genes (7): ENTPD5, USH1C, DPP8, DPP9, PLXNA2, PFKFB2, WNK1

Column: 41467_2020_15126_MOESM7_ESM.xlsx-GF_vs_Lp-Unnamed_126
Caption: enriched, as well as posttranslational modifications important for epithelial integrity. (Fig. 3a–c, Supplementary Data **4**)  Supplementary Data 4
Genes (7): PRKAA1, EP300, DPP9, PIK3C2A, USP8, DSTYK, ZBED6

Column: 41467_2020_15126_MOESM7_ESM.xlsx-GF_vs_Lp-Unnamed_127
Caption: enriched, as well as posttranslational modifications important for epithelial integrity. (Fig. 3a–c, Supplementary Data **4**)  Supplementary Data 4
Genes (6): QSER1, VIL1, PIK3C2B, DUSP16, ZBTB20, EP400

Column: 41467_2020_15126_MOESM7_ESM.xlsx-GF_vs_Lp-Unnamed_128
Caption: enriched, as well as posttranslational modifications important for epithelial integrity. (Fig. 3a–c, Supplementary Data **4**)  Supplementary Data 4
Genes (7): RAB11FIP4, PJA1, ZFHX3, EDEM3, EPB41L2, DSTYK, VPS13D

Column: 41467_2020_15126_MOESM7_ESM.xlsx-GF_vs_Lp-Unnamed_129
Caption: enriched, as well as posttranslational modifications important for epithelial integrity. (Fig. 3a–c, Supplementary Data **4**)  Supplementary Data 4
Genes (6): PKD1, ESYT2, RAC1, ZNF462, DUSP16, EFNB2

Column: 41467_2020_15126_MOESM7_ESM.xlsx-GF_vs_Lp-Unnamed_130
Caption: enriched, as well as posttranslational modifications important for epithelial integrity. (Fig. 3a–c, Supplementary Data **4**)  Supplementary Data 4
Genes (5): EXOC1, EIF3C, EDEM3, REV3L, PLCE1

Column: 41467_2020_15126_MOESM7_ESM.xlsx-GF_vs_Lp-Unnamed_132
Caption: enriched, as well as posttranslational modifications important for epithelial integrity. (Fig. 3a–c, Supplementary Data **4**)  Supplementary Data 4
Genes (5): EXTL3, EIF3C, PPARG, RNF213, ELK3

Column: 41467_2020_15126_MOESM7_ESM.xlsx-GF_vs_Lp-Unnamed_133
Caption: enriched, as well as posttranslational modifications important for epithelial integrity. (Fig. 3a–c, Supplementary Data **4**)  Supplementary Data 4
Genes (5): RPTOR, PRKAA1, EIF4G3, ENTPD5, FAM110C

Column: 41467_2020_15126_MOESM7_ESM.xlsx-GF_vs_Lp-Unnamed_134
Caption: enriched, as well as posttranslational modifications important for epithelial integrity. (Fig. 3a–c, Supplementary Data **4**)  Supplementary Data 4
Genes (5): EP300, ELK3, PRKD3, S100PBP, FAM3D

Column: 41467_2020_15126_MOESM7_ESM.xlsx-GF_vs_Lp-Unnamed_135
Caption: enriched, as well as posttranslational modifications important for epithelial integrity. (Fig. 3a–c, Supplementary Data **4**)  Supplementary Data 4
Genes (5): EP400, RAC1, SAMD9L, FAT1, ENTPD5

Column: 41467_2020_15126_MOESM7_ESM.xlsx-GF_vs_Lp-Unnamed_136
Caption: enriched, as well as posttranslational modifications important for epithelial integrity. (Fig. 3a–c, Supplementary Data **4**)  Supplementary Data 4
Genes (5): EP300, RBP1, SETD2, EPB41L2, FAT4

Column: 41467_2020_15126_MOESM7_ESM.xlsx-GF_vs_Lp-Unnamed_137
Caption: enriched, as well as posttranslational modifications important for epithelial integrity. (Fig. 3a–c, Supplementary Data **4**)  Supplementary Data 4
Genes (5): SETX, EP400, FGD4, REV3L, ESYT2

Column: 41467_2020_15126_MOESM7_ESM.xlsx-GF_vs_Lp-Unnamed_139
Caption: enriched, as well as posttranslational modifications important for epithelial integrity. (Fig. 3a–c, Supplementary Data **4**)  Supplementary Data 4
Genes (5): RNASEL, ESYT2, SIPA1L1, FGFR2, EXPH5

Column: 41467_2020_15126_MOESM7_ESM.xlsx-GF_vs_Lp-Unnamed_140
Caption: enriched, as well as posttranslational modifications important for epithelial integrity. (Fig. 3a–c, Supplementary Data **4**)  Supplementary Data 4
Genes (5): RNF216, EXTL3, EXOC1, FLNB, SIPA1L3

Column: 41467_2020_15126_MOESM7_ESM.xlsx-GF_vs_Lp-Unnamed_141
Caption: enriched, as well as posttranslational modifications important for epithelial integrity. (Fig. 3a–c, Supplementary Data **4**)  Supplementary Data 4
Genes (5): SLC10A2, FAM110C, EXPH5, FMN1, RPTOR

Column: 41467_2020_15126_MOESM7_ESM.xlsx-GF_vs_Lp-Unnamed_142
Caption: enriched, as well as posttranslational modifications important for epithelial integrity. (Fig. 3a–c, Supplementary Data **4**)  Supplementary Data 4
Genes (5): FAM3D, FNDC3A, SLC16A1, EXTL3, S100A6

Column: 41467_2020_15126_MOESM7_ESM.xlsx-GF_vs_Lp-Unnamed_143
Caption: enriched, as well as posttranslational modifications important for epithelial integrity. (Fig. 3a–c, Supplementary Data **4**)  Supplementary Data 4
Genes (5): FAT1, SLC26A3, SBF1, FNIP1, FAM110C

Column: 41467_2020_15126_MOESM7_ESM.xlsx-GF_vs_Lp-Unnamed_144
Caption: enriched, as well as posttranslational modifications important for epithelial integrity. (Fig. 3a–c, Supplementary Data **4**)  Supplementary Data 4
Genes (5): SLC2A1, FRYL, FAT4, FAM3D, SCD

Column: 41467_2020_15126_MOESM7_ESM.xlsx-GF_vs_Lp-Unnamed_145
Caption: enriched, as well as posttranslational modifications important for epithelial integrity. (Fig. 3a–c, Supplementary Data **4**)  Supplementary Data 4
Genes (5): SMG6, FYCO1, SCG2, FGD4, FAT1

Column: 41467_2020_15126_MOESM7_ESM.xlsx-GF_vs_Lp-Unnamed_146
Caption: enriched, as well as posttranslational modifications important for epithelial integrity. (Fig. 3a–c, Supplementary Data **4**)  Supplementary Data 4
Genes (5): FGD6, FAT4, SOCS2, GAL3ST1, SEL1L

Column: 41467_2020_15126_MOESM7_ESM.xlsx-GF_vs_Lp-Unnamed_147
Caption: enriched, as well as posttranslational modifications important for epithelial integrity. (Fig. 3a–c, Supplementary Data **4**)  Supplementary Data 4
Genes (5): FGD4, GAL3ST2, SERPINA3, SPAG9, FGFR2

Column: 41467_2020_15126_MOESM7_ESM.xlsx-GF_vs_Lp-Unnamed_148
Caption: enriched, as well as posttranslational modifications important for epithelial integrity. (Fig. 3a–c, Supplementary Data **4**)  Supplementary Data 4
Genes (5): FLNB, FGD6, SPEN, GALNT5, SETX

Column: 41467_2020_15126_MOESM7_ESM.xlsx-GF_vs_Lp-Unnamed_149
Caption: enriched, as well as posttranslational modifications important for epithelial integrity. (Fig. 3a–c, Supplementary Data **4**)  Supplementary Data 4
Genes (5): FMN1, SHPRH, SPTBN1, GAPVD1, FGFR2

Column: 41467_2020_15126_MOESM7_ESM.xlsx-GF_vs_Lp-Unnamed_151
Caption: enriched, as well as posttranslational modifications important for epithelial integrity. (Fig. 3a–c, Supplementary Data **4**)  Supplementary Data 4
Genes (5): GLRX, SYNE2, SLC16A1, FNDC3A, FMN1

Column: 41467_2020_15126_MOESM7_ESM.xlsx-GF_vs_Lp-Unnamed_153
Caption: enriched, as well as posttranslational modifications important for epithelial integrity. (Fig. 3a–c, Supplementary Data **4**)  Supplementary Data 4
Genes (5): SYTL2, GNE, FNDC3A, SLC2A1, FRYL

Column: 41467_2020_15126_MOESM7_ESM.xlsx-GF_vs_Lp-Unnamed_154
Caption: enriched, as well as posttranslational modifications important for epithelial integrity. (Fig. 3a–c, Supplementary Data **4**)  Supplementary Data 4
Genes (5): TET3, FNIP1, GPATCH2, SLC4A7, FYCO1

Column: 41467_2020_15126_MOESM7_ESM.xlsx-GF_vs_Lp-Unnamed_155
Caption: enriched, as well as posttranslational modifications important for epithelial integrity. (Fig. 3a–c, Supplementary Data **4**)  Supplementary Data 4
Genes (5): SMG1, GABPB2, FRYL, GTPBP2, TLK1

Column: 41467_2020_15126_MOESM7_ESM.xlsx-GF_vs_Lp-Unnamed_156
Caption: enriched, as well as posttranslational modifications important for epithelial integrity. (Fig. 3a–c, Supplementary Data **4**)  Supplementary Data 4
Genes (5): GAL3ST1, TLN1, HECTD3, SOCS2, FYCO1

Column: 41467_2020_15126_MOESM7_ESM.xlsx-GF_vs_Lp-Unnamed_157
Caption: enriched, as well as posttranslational modifications important for epithelial integrity. (Fig. 3a–c, Supplementary Data **4**)  Supplementary Data 4
Genes (5): TMEM45B, GABPB2, SON, HELZ, GAL3ST2

Column: 41467_2020_15126_MOESM7_ESM.xlsx-GF_vs_Lp-Unnamed_158
Caption: enriched, as well as posttranslational modifications important for epithelial integrity. (Fig. 3a–c, Supplementary Data **4**)  Supplementary Data 4
Genes (5): TNS1, HERC1, SPEN, GAL3ST1, GALNT5

Column: 41467_2020_15126_MOESM7_ESM.xlsx-GF_vs_Lp-Unnamed_159
Caption: enriched, as well as posttranslational modifications important for epithelial integrity. (Fig. 3a–c, Supplementary Data **4**)  Supplementary Data 4
Genes (5): GAL3ST2, TNXB, GAPVD1, SPTAN1, HERC4

Column: 41467_2020_15126_MOESM7_ESM.xlsx-GF_vs_Lp-Unnamed_160
Caption: enriched, as well as posttranslational modifications important for epithelial integrity. (Fig. 3a–c, Supplementary Data **4**)  Supplementary Data 4
Genes (5): TPI1, GALNT5, GCC1, HIVEP1, SPTBN1

Column: 41467_2020_15126_MOESM7_ESM.xlsx-GF_vs_Lp-Unnamed_161
Caption: enriched, as well as posttranslational modifications important for epithelial integrity. (Fig. 3a–c, Supplementary Data **4**)  Supplementary Data 4
Genes (5): SPTSSB, HMGCS1, GIPC2, TRIP12, GAPVD1

Column: 41467_2020_15126_MOESM7_ESM.xlsx-GF_vs_Lp-Unnamed_162
Caption: enriched, as well as posttranslational modifications important for epithelial integrity. (Fig. 3a–c, Supplementary Data **4**)  Supplementary Data 4
Genes (5): SRCAP, GLRX, HNRNPL, TRPM6, GCC1

Column: 41467_2020_15126_MOESM7_ESM.xlsx-GF_vs_Lp-Unnamed_163
Caption: enriched, as well as posttranslational modifications important for epithelial integrity. (Fig. 3a–c, Supplementary Data **4**)  Supplementary Data 4
Genes (5): TSC22D1, GIPC2, GNA11, SUPT6H, HUWE1

Column: 41467_2020_15126_MOESM7_ESM.xlsx-GF_vs_Lp-Unnamed_164
Caption: enriched, as well as posttranslational modifications important for epithelial integrity. (Fig. 3a–c, Supplementary Data **4**)  Supplementary Data 4
Genes (5): TULP4, GLRX, GNE, IBTK, SVIL

Column: 41467_2020_15126_MOESM7_ESM.xlsx-GF_vs_Lp-Unnamed_165
Caption: enriched, as well as posttranslational modifications important for epithelial integrity. (Fig. 3a–c, Supplementary Data **4**)  Supplementary Data 4
Genes (5): ICE1, GNA11, TBC1D16, GPATCH2, UNC13B

Column: 41467_2020_15126_MOESM7_ESM.xlsx-GF_vs_Lp-Unnamed_166
Caption: enriched, as well as posttranslational modifications important for epithelial integrity. (Fig. 3a–c, Supplementary Data **4**)  Supplementary Data 4
Genes (5): TEAD1, GNE, GTPBP2, IGSF10, USP8

Column: 41467_2020_15126_MOESM7_ESM.xlsx-GF_vs_Lp-Unnamed_167
Caption: enriched, as well as posttranslational modifications important for epithelial integrity. (Fig. 3a–c, Supplementary Data **4**)  Supplementary Data 4
Genes (5): HECTD3, GPATCH2, VCAN, THRSP, IGSF3

Column: 41467_2020_15126_MOESM7_ESM.xlsx-GF_vs_Lp-Unnamed_168
Caption: enriched, as well as posttranslational modifications important for epithelial integrity. (Fig. 3a–c, Supplementary Data **4**)  Supplementary Data 4
Genes (5): HELZ, GTPBP2, VPS13D, TLN1, ISOC2

Column: 41467_2020_15126_MOESM7_ESM.xlsx-GF_vs_Lp-Unnamed_169
Caption: enriched, as well as posttranslational modifications important for epithelial integrity. (Fig. 3a–c, Supplementary Data **4**)  Supplementary Data 4
Genes (5): ZBTB33, HERC1, TNRC6A, HECTD3, ITIH5

Column: 41467_2020_15126_MOESM7_ESM.xlsx-GF_vs_Lp-Unnamed_170
Caption: enriched, as well as posttranslational modifications important for epithelial integrity. (Fig. 3a–c, Supplementary Data **4**)  Supplementary Data 4
Genes (5): HERC4, ITPR3, ZFHX3, TRIM39, HELZ

Column: 41467_2020_15126_MOESM7_ESM.xlsx-GF_vs_Lp-Unnamed_171
Caption: enriched, as well as posttranslational modifications important for epithelial integrity. (Fig. 3a–c, Supplementary Data **4**)  Supplementary Data 4
Genes (5): ZMYM2, ITSN2, HIVEP1, TSC22D1, HERC1

Column: 41467_2020_15126_MOESM7_ESM.xlsx-GF_vs_Lp-Unnamed_172
Caption: enriched, as well as posttranslational modifications important for epithelial integrity. (Fig. 3a–c, Supplementary Data **4**)  Supplementary Data 4
Genes (5): HERC4, HMGCS1, TTBK2, ZNF292, JMJD1C

Column: 41467_2020_15126_MOESM7_ESM.xlsx-GF_vs_Lp-Unnamed_173
Caption: enriched, as well as posttranslational modifications important for epithelial integrity. (Fig. 3a–c, Supplementary Data **4**)  Supplementary Data 4
Genes (5): JPH2, HNRNPL, HIVEP1, UNC13B, ZNF462

Column: 41467_2020_15126_MOESM7_ESM.xlsx-GF_vs_Lp-Unnamed_174
Caption: enriched, as well as posttranslational modifications important for epithelial integrity. (Fig. 3a–c, Supplementary Data **4**)  Supplementary Data 4
Genes (5): USP8, ZNF609, HMCN2, HUWE1, KANK2

Column: 41467_2020_15126_MOESM7_ESM.xlsx-GF_vs_Lp-Unnamed_175
Caption: enriched, as well as posttranslational modifications important for epithelial integrity. (Fig. 3a–c, Supplementary Data **4**)  Supplementary Data 4
Genes (5): HMGCS1, ZNF638, KAT6A, VCAN, IBTK
